Source: Rummagene, which extracts columns of genes from supplementary tables. Genes are given as human symbols even where the study used another organism, and not in the table's order.

Genes (30): ABO, ADAMTS7, ANKS1A, APOB, CXCL12, EDNRA, FLT1, GUCY1A1, HDAC9, HHIPL1, IL6R, JCAD, KCNK5, LDLR, LIPA, LPL, MIA3, MRAS, PCSK9, PDGFD, PHACTR1, PLG, PLPP3, SH2B3, SMG6, SORT1, TRIB1, UBE2Z, WDR12, ZC3HC1
Column: NIHMS64693-supplement-Tables.xlsx-Suppl_Table_2-Supplementary_Table_2_CAD_meta-analysis_additive_association_results_for_48_loci_previously_identified_at_genome-wide_significance
Caption: east (China and Korea) Asian ancestry with smaller samples of Hispanic and African Americans (**Supplementary Table 1**)

Genes (33): ABO, ADAMTS7, ANKS1A, APOB, APOC1, ATP2B1, CXCL12, EDNRA, FLT1, GUCY1A1, HDAC9, HHIPL1, IL6R, JCAD, KCNK5, LDLR, LIPA, LPA, LPL, MIA3, MRAS, PCSK9, PDGFD, PHACTR1, PLG, PLPP3, SH2B3, SMG6, SORT1, TRIB1, UBE2Z, WDR12, ZC3HC1
Column: NIHMS64693-supplement-Tables.xlsx-Suppl_Table_5-Supplementary_Table_5_Comparison_of_48_previously_published_CAD_loci_and_8_novel_additive_loci_with_MI_subphenotype_meta-analysis_results
Caption: east (China and Korea) Asian ancestry with smaller samples of Hispanic and African Americans (**Supplementary Table 1**)

Genes (12): BATF, BCL11A, BCL3, BCLAF1, BHLHE40, CTCF, CTCFL, E2F1, E2F4, E2F6, EBF1, ELF1
Column: NIHMS64693-supplement-Tables.xlsx-Suppl_Table_9-Unnamed_2
Caption: east (China and Korea) Asian ancestry with smaller samples of Hispanic and African Americans (**Supplementary Table 1**)

Genes (12): ETS1, FOSL1, FOSL2, FOXA1, FOXA2, GTF2B, HEY1, HNF4A, HNF4G, IRF4, MEF2A, MEF2C
Column: NIHMS64693-supplement-Tables.xlsx-Suppl_Table_9-Unnamed_4
Caption: east (China and Korea) Asian ancestry with smaller samples of Hispanic and African Americans (**Supplementary Table 1**)

Genes (13): SIX5, SP1, SP2, TAF1, TAF7, THAP1, USF1, XRCC4, ZBTB33, ZBTB7A, ZEB1, ZNF274, ZZZ3
Column: NIHMS64693-supplement-Tables.xlsx-Suppl_Table_9-Unnamed_8
Caption: east (China and Korea) Asian ancestry with smaller samples of Hispanic and African Americans (**Supplementary Table 1**)

Paper: PMC4589895
